Gene lists read by software from the paper's tables and supplementary files (Rummagene). Names were converted to human gene symbols, whatever the organism studied; row order is not kept.

Genes (9): TNNI3 MYH7 PRKAG2 MYL3 ACTC1 LAMP2 TNNT2 MYL2 MYBPC3
Column: v1.xml-Table_3-Gene

Paper: PMC4907543
